Paper: PMC6874086
Gene lists read by software from the paper's tables and supplementary files (Rummagene). Names were converted to human gene symbols, whatever the organism studied; row order is not kept.

Column: ppat.1008100.s003.xlsx-S3A_Table_PPXY-S3A_Table_Human_proteins_with_PPXY_domains_ScanProsite_was_used_to_identify_human_cellular_proteins_that_contain_a_PPXY_late_domain
Caption: used to search for P(S/T)AP, YPX(1,3)L and PPXY domains across the human cellular proteome (**S3A, S3B and S3C Table**)  Bioinformatic identification of specific human protein classes.ScanProsite was used to identify human cellular proteins that contain a PPXY, P(S/T)AP or YPX(1,3)L late domain, WW domain, or that are part of the ESCRT pathway.(XLSX)  Click here for additional data file
Genes (1255): ABCA13, ABCC12, ABCC5, ABCC6, ABL1, ABL2, ABLIM1, ABLIM2, ABLIM3, ABRAXAS2, ACAN, ACOD1, ACP1, ACP2, ACVR1, ACVR2A, ACVRL1, ADAD2, ADAM19, ADAM20, ADAM9, ADAMTS3, ADARB1, ADAT1, ADCK5, ADCY5, ADGRB1, ADGRB3, ADGRG2, AEBP1, AGBL1, AHCTF1, AKR1C1, AKR1C2, ALG13, ALKBH5, AMMECR1L, AMOT, AMOTL1, AMOTL2, ANGPTL2, ANKAR, ANKEF1, ANKHD1, ANKLE2, ANO7, ANO9, ANXA10, ANXA6, ANXA7, APBB1IP, APC2, API5, AQP12A, AQP12B, ARFGAP2, ARHGAP32, ARHGAP33, ARHGAP39, ARHGAP5, ARHGAP6, ARHGAP9, ARHGEF9, ARID1A, ARID2, ARRDC1, ARRDC2, ARRDC3, ARRDC4, ASB13, ASCL5, ASH1L, ATG2B, ATMIN, ATN1, ATP13A1, ATP4A, ATP6V0A1, ATP9A, ATP9B, ATXN2, AUH, AUTS2, B3GNT9, BABAM1, BAG4, BAHCC1, BAIAP2, BAIAP2L1, BCL9, BCL9L, BCOR, BCR, BEAN1, BEND2, BEND3, BLTP1, BLTP3A, BMP10, BMP15, BMP2, BMP4, BNC1, BNC2, BOP1, BPIFB4, BRD1, BRD4, BRDT, BRF1, BRI3, BRWD3, BSN, BTBD7, C1S, C5, CA1, CA10, CA14, CABYR, CACNA1I, CAD, CAMK1, CAMK1D, CAMK1G, CAMKV, CANT1, CAPN7, CASKIN2, CAST, CBFA2T3, CBLL2, CBX7, CCDC120, CCDC180, CCDC187, CCDC85C, CCM2L, CCNJL, CCNK, CCNY, CCR1, CCR2, CCR3, CCR4, CCR5, CCR9, CD28, CDC25A, CDCP2, CDH23, CDHR3, CDIP1, CDK5RAP1, CDK5RAP2, CDK8, CDON, CDR2, CDX1, CDX2, CEBPA, CECR2, CELSR2, CEMIP, CEP72, CEP85L, CES5A, CFH, CHD3, CHST12, CILK1, CIT, CLASRP, CLEC18A, CLEC18B, CLEC18C, CLIC1, CLIC2, CLIC4, CLIC6, CLPB, CLUH, CNKSR2, CNMD, CNN2, CNOT3, CNR2, CNTRL, COL11A2, COL12A1, COL16A1, COL21A1, COL22A1, COL28A1, COL4A1, COL4A3, COL4A4, COL5A3, COL6A5, COL9A2, COL9A3, COMP, COPS8, COQ9, CPAMD8, CPED1, CPNE4, CPNE7, CPNE8, CPSF6, CRB1, CRISPLD2, CRTAC1, CRTC3, CRYL1, CTLA4, CUBN, CUEDC1, CYC1, CYLC1, CYLD, CYP2B6, CYP2C18, CYP2C19, CYP2C8, CYP2C9, CYP2E1, CYP3A4, CYP3A5, CYP3A7, CYSTM1, CYYR1, DACT3, DAG1, DAGLB, DAZAP1, DAZAP2, DAZL, DBR1, DBX1, DBX2, DCC, DDN, DDR1, DDX41, DEDD, DEFB136, DENND11, DENND4B, DGCR2, DGKD, DGKE, DHX16, DHX29, DICER1, DIDO1, DKK3, DLG3, DLG5, DLL1, DLL4, DMRT1, DMRT3, DMRTB1, DMTN, DMWD, DMXL2, DNAAF5, DNAH1, DNAH10, DNAH12, DNAH5, DNAH7, DNAH8, DOCK10, DOCK11, DOCK4, DOCK5, DOCK6, DOCK8, DOP1B, DOT1L, DPH5, DPP9, DROSHA, DUS3L, DVL1, DVL2, DVL3, DYNLT4, DYSF, EDEM1, EDIL3, EFEMP1, EFEMP2, EFS, EGR1, EGR2, EIF2AK4, EIF2S1, EIF5, ELFN1, ELP3, EMC7, EMILIN1, EMILIN3, ENAM, ENKUR, ENTPD6, ENTREP1, ENTREP2, ENTREP3, EP400, EPHB3, EPN1, EPOR, ERBB3, ERBB4, ERBIN, ERMARD, ERVMER34-1, ERVV-1, ERVV-2, ESPL1, ESPN, ESRP1, ESRP2, ESRRG, ESS2, EVX1, EWSR1, EXOC3, EXOC3L1, EXT2, EYS, EZR, FAH, FAIM2, FAM120A, FAM168A, FAM193A, FAM3C, FANCB, FASTK, FAT1, FAT2, FBLN2, FBLN5, FBN1, FBN2, FBN3, FBXO3, FCGR3A, FCGR3B, FDXACB1, FER1L5, FGF23, FIGN, FIGNL2, FILIP1L, FKBP3, FLT1, FN1, FNDC3A, FNDC3B, FOLH1, FOXC2, FOXD4, FOXD4L1, FOXE1, FOXE3, FOXI1, FOXI2, FOXJ2, FOXJ3, FOXL2, FOXP4, FREM1, FREM2, FRY, FRYL, FSIP2, FUBP3, FZD2, GAA, GAB1, GALNT7, GATA3, GC, GCN1, GCNT3, GDF2, GFI1B, GGN, GJA1, GJA3, GJC1, GJC2, GJD3, GLI1, GLIS1, GLIS3, GNL1, GNL3, GORASP1, GPALPP1, GPC2, GPR101, GPR162, GPR3, GPRASP3, GPS2, GRAMD2A, GRAP2, GRIA4, GRID2, GRIN2D, GRINA, GRSF1, GSC, GUCY2F, HABP2, HACL1, HAND2, HAPLN2, HCN1, HCRTR1, HDAC5, HDHD2, HDLBP, HECTD1, HENMT1, HEPACAM, HERC1, HGD, HGS, HIC1, HLF, HMCN1, HMGXB3, HNF1B, HNRNPL, HNRNPR, HNRNPUL1, HORMAD1, HOXA2, HPX, HS6ST1, HSPG2, HUWE1, ICMT, IDE, IFITM2, IFITM3, IGF1R, IGFALS, IGSF9, IGSF9B, IL13RA2, IL17RE, IL22RA1, IL2RG, ILDR1, IMPACT, INPP4B, INPP5A, INPP5K, INPPL1, INSR, INSYN2B, INTS1, INTS2, INTS6, INTS6L, IQGAP3, IQSEC2, IQSEC3, IRF2BP1, IRS4, IST1, ITSN1, JAG1, JCAD, JUN, JUNB, KBTBD2, KCNH2, KCNH7, KCNT2, KDM4A, KDM4E, KDM5C, KDM6B, KDM7A, KHDC4, KIAA1210, KIAA2012, KIF12, KIF18B, KIF21A, KIF21B, KIF27, KIF3C, KLF2, KLF5, KMT2A, KMT2B, KMT2C, KMT2D, KNSTRN, KRTAP1-4, KRTAP29-1, KSR2, KYAT3, L3MBTL1, L3MBTL3, LAMA1, LAMA2, LAMA3, LAMA5, LAPTM4A, LAPTM4B, LAPTM5, LARP4B, LAT, LATS1, LATS2, LCT, LCTL, LDB1, LDLRAD3, LDLRAD4, LENG1, LETM1, LGALS16, LGI1, LGI2, LIPA, LIPF, LIPK, LIPN, LIPT2, LITAF, LMF2, LNX2, LONP2, LRP10, LRP12, LRP1B, LRP2, LRP3, LRRC14B, LRRC55, LRRN1, LRTM3, LSR, LSS, LTBP3, LTBP4, LYPD5, LYSET, LZTS3, MAEL, MAGEB1, MAGEB10, MAGEB17, MAGEB18, MAGEB4, MAGEB6, MAGEC1, MAGEC2, MAGED1, MAGED2, MAGED4, MAGED4B, MAGEF1, MAGEL2, MAGT1, MALRD1, MAML1, MAML2, MAP10, MAP2, MAP3K1, MAP3K2, MAP3K20, MAP3K3, MAP3K5, MAPKAPK2, MAPKAPK3, MAPKAPK5, MARCHF2, MASP2, MATCAP1, MBD1, MBTPS1, MDN1, MED12, MED12L, MED13, MED13L, MED25, MED27, MEF2B, MEGF10, MEGF9, MEP1B, METTL14, MFAP3L, MFSD6, MGA, MGAM, MGAM2, MGAT3, MGRN1, MIDEAS, MIF, MIPEP, MKLN1, MKX, MLANA, MNMIP1, MON1B, MON2, MORF4L1, MORN1, MPPED1, MRPL24, MRPL38, MRPL45, MRPL49, MRPS15, MRPS22, MRTFA, MRTFB, MS4A10, MS4A15, MS4A8, MSGN1, MSL3, MT-CO1, MTCL1, MTCL2, MTERF2, MTMR4, MTRR, MTUS2, MTX3, MUC4, MUC5AC, MVB12B, MYBL2, MYBPC1, MYBPC2, MYBPC3, MYCT1, MYH1, MYH2, MYH4, MYH8, MYO15B, MYO1E, MYO1G, MYO3A, MYO3B, MYO7A, MYO9B, MYOCD, MYOG, MYOM3, MYRF, N4BP3, NAA15, NANOS1, NAV3, NCKIPSD, NCOA1, NCOA2, NCOA6, NDFIP1, NDN, NDOR1, NDUFB7, NECTIN2, NECTIN4, NEDD9, NEK10, NEMF, NEO1, NETO1, NETO2, NF1, NFATC4, NFE2, NFIB, NHSL3, NID2, NINL, NKD2, NLGN1, NLGN2, NLGN4X, NLGN4Y, NNT, NOTCH2, NOTCH3, NOTCH4, NPC1, NR6A1, NRBP2, NRK, NSA2, NSD1, NSD2, NSD3, NTAQ1, NTF3, NTRK1, NUDT19, NUDT21, NUP210, NUP210L, NUP214, NWD1, NXPE2, NYAP1, NYAP2, OAS1, OAS2, OAS3, OASL, OCLN, OGFOD1, OPRPN, OR8D2, ORC5, OTUD1, OTUD7B, P2RY6, P3H1, P3H2, P3H3, PABPC4, PANK4, PARP16, PARP4, PATJ, PATL1, PAX3, PAX7, PBRM1, PCDH1, PCDH19, PCDHGB4, PCDHGB5, PCDHGB6, PCDHGB7, PCNX2, PCSK1N, PCSK9, PDCD6IP, PDLIM7, PDP1, PDP2, PDZD2, PEAR1, PEG10, PHF21A, PI15, PI4K2A, PIAS3, PIEZO2, PIP4P1, PIP4P2, PKHD1, PKNOX2, PKP2, PLAGL2, PLD4, PLEC, PLEKHB2, PLSCR1, PLSCR3, PLSCR4, PMEPA1, PMPCA, PNCK, PNPLA1, PODXL2, POLG, POLR1E, POLR2B, POLR2G, POU2F3, POU5F1, POU5F1B, PPARG, PPIP5K1, PPP1R13B, PPP1R13L, PPP2R3A, PPP2R5D, PPP3CA, PRAG1, PRDM14, PRDM4, PREB, PREPL, PREX2, PRKACG, PRKDC, PRKX, PROB1, PROSER1, PRPF39, PRR12, PRR13, PRR27, PRR7, PRRC2A, PRRC2B, PRRG1, PRRG2, PRRG3, PRRG4, PRRT1, PRSS33, PRSS41, PRSS50, PSMF1, PTCH1, PTCH2, PTGS1, PTGS2, PTK7, PTPN14, PTPN21, PTPRQ, PUM2, PYGO2, QRICH2, QSER1, R3HDML, RABEP2, RAD54L, RAI2, RAPGEF2, RAPGEF6, RASA1, RASSF5, RAX, RBBP6, RBM12B, RBM14, RBM17, RBM46, RBMX, RBMXL1, RBMXL2, RBMXL3, RC3H1, RC3H2, REPS2, RESF1, RFLNA, RGL1, RGL4, RGMB, RHBDD1, RHBDF1, RHOG, RHOT2, RIOX2, RNASE2, RNASET2, RNF11, RNF111, RNF123, RNF14, RNF157, RNF31, RNF38, RNF44, RNPC3, ROR1, RORA, RORB, RORC, RPA1, RPL13A, RPL18A, RPRD2, RPTOR, RRP12, RSPH4A, RSPO1, RSPO4, RTF1, RTN4, RUNX1, RUNX2, RUNX3, RYR1, RYR2, RYR3, SACK1G, SACK1H, SACS, SAFB2, SALL4, SARAF, SAXO1, SAXO2, SBNO1, SCAMP3, SCEL, SCG2, SCN10A, SCN1A, SCN2A, SCN3A, SCN5A, SCN9A, SCNN1A, SCNN1B, SCNN1G, SCRN1, SDAD1, SEC23A, SEC23B, SEC23IP, SEC24A, SEC24C, SEC24D, SECISBP2, SELENOM, SENP3, SERPINE1, SETD1A, SETD1B, SETD2, SEZ6, SF3B2, SF3B4, SFMBT1, SFTPC, SGIP1, SGK1, SGK2, SGK3, SH2D3A, SH2D3C, SH2D4B, SH3BP2, SHANK2, SHISA3, SHISA4, SHISA5, SHISA6, SHISA7, SHISA8, SHROOM2, SHROOM4, SI, SIGLEC14, SIGLEC5, SIK3, SIN3A, SIX5, SLAMF1, SLC12A1, SLC17A7, SLC23A1, SLC23A2, SLC25A1, SLC25A20, SLC25A45, SLC26A11, SLC26A3, SLC30A5, SLC43A3, SLC45A2, SLC4A1, SLC6A15, SLC6A17, SLC6A3, SLC9A3, SLFN11, SLIT2, SLIT3, SLITRK2, SLITRK6, SMAD1, SMAD2, SMAD3, SMAD5, SMAD6, SMAD7, SMARCA4, SMARCB1, SMARCC1, SMARCD1, SMARCD2, SMG1, SMG7, SMG9, SMIM28, SMR3A, SMR3B, SNRNP200, SNRPB2, SNW1, SNX31, SOCS4, SON, SORBS3, SOS2, SOX10, SOX15, SOX18, SP5, SPART, SPATA2L, SPATA31F1, SPEF1, SPEN, SPIB, SPON1, SPRTN, SRCAP, SRCIN1, ST14, ST6GALNAC6, STAU1, STIL, STK36, STRADB, STRIP2, STRN, STXBP5, STXBP5L, SUPT20HL1, SUPT20HL2, SUSD2, SUSD4, SYNCRIP, SYNGR2, SYNPO, SYNPO2, SYT14, TAB1, TAB3, TACC2, TAF7, TAGAP, TATDN2, TAX1BP1, TBC1D8B, TBR1, TBX1, TBX4, TCP11, TCP11L1, TDP2, TECPR2, TECR, TECTA, TECTB, TENM2, TEP1, TERT, TEX13A, TEX36, TFAP2A, TFAP2B, TFAP2C, TFAP2E, TFEB, TGFB1I1, TGM5, TGM7, THBS1, THBS2, THOC2, THOC5, TIMM10, TKTL1, TKTL2, TLR3, TM9SF4, TMBIM1, TMEM127, TMEM130, TMEM132A, TMEM139, TMEM151A, TMEM151B, TMEM171, TMEM174, TMEM186, TMEM202, TMEM207, TMEM209, TMEM212, TMEM252, TMEM255A, TMEM255B, TMEM260, TMEM44, TMEM51, TMEM52, TMEM61, TMEM67, TMEM92, TMX2, TNFRSF11B, TNFRSF19, TNIP3, TNK2, TNRC18, TNRC6B, TOM1L1, TOP3B, TP53BP2, TP63, TP73, TPMT, TPO, TPP2, TPSD1, TPSG1, TPST1, TPST2, TPTE2, TRABD2A, TRABD2B, TRERF1, TRIB1, TRIM60, TRIM75, TRIOBP, TRIP6, TRIT1, TRMT1L, TRO, TRPM1, TRPM2, TRPM3, TRPM7, TRUB1, TSC1, TSEN2, TSPYL2, TTC28, TTC3, TTF1, TTN, TTPAL, TTYH1, TTYH2, TTYH3, TULP4, TUSC3, TXNDC11, TXNIP, TYRP1, UBAP2, UBAP2L, UBE2J1, UBE2L6, UBE2Z, UBOX5, UCKL1, UGT2A1, UGT2A2, UGT2B10, UGT2B11, UGT2B15, UGT2B17, UGT2B28, UGT2B4, UGT2B7, ULK2, UNC13A, UNC13B, UNC79, UNC93B1, UPF1, USP10, USP24, USP54, USP6NL, UVRAG, UXS1, VARS2, VCAN, VDAC1, VDAC2, VOPP1, VPS13A, VPS13B, VPS13C, WBP1, WBP1L, WBP2, WBP2NL, WDFY3, WDR11, WIPF2, WNK1, WNK2, WRN, WT1, XAB2, XG, XIRP2, XRCC6, YBX1, YIPF4, YLPM1, YY1, YY2, ZBED4, ZBTB32, ZBTB45, ZBTB47, ZBTB7B, ZC2HC1A, ZC3H12C, ZC3H14, ZC3H3, ZCCHC24, ZDHHC16, ZDHHC3, ZFP57, ZFPM1, ZFR2, ZIC3, ZNF318, ZNF341, ZNF384, ZNF469, ZNF512, ZNF518A, ZNF567, ZNF630, ZNF654, ZNF821, ZNF839, ZNF853, ZNF865, ZNFX1, ZSWIM5, ZUP1, ZZZ3

Column: ppat.1008100.s003.xlsx-S3B_Table_PSTAP-S3B_Table_Human_proteins_with_P_S_T_AP_domains_ScanProsite_was_used_to_identify_human_cellular_proteins_that_contain_a_PSAP_or_PTAP_late_domain
Genes (784): ABHD2, ABHD3, ACE, ACVR2B, ADAM17, ADAM23, ADAM8, ADGRB1, ADGRG2, ADGRL2, ADNP2, ADRM1, AFF1, AFF2, AFF4, AGRN, AIPL1, AJUBA, AKAP13, AKAP4, ALMS1, ALPK2, AMPH, AMZ1, ANK2, ANK3, ANKRD11, ANOS1, ANTXR1, AP1G1, APC2, APOD, ARHGAP17, ARHGAP21, ARHGAP32, ARHGAP9, ARHGEF10, ARHGEF33, ARID1A, ARID1B, ARID5B, ARRDC1, ASCL2, ASPHD1, ASPRV1, ASXL3, ATF6B, ATF7IP, ATG2B, ATG9B, ATN1, ATOH8, ATP13A4, ATP8A1, ATP8A2, ATXN1, ATXN7L1, AURKA, B4GALT2, BACH2, BAG4, BAG6, BAHCC1, BARHL1, BBC3, BCL10, BCL6B, BCL9L, BCORL1, BEST1, BHLHA9, BICRA, BOC, BOD1L1, BORCS6, BRAF, BRD1, BSN, BTBD6, CABIN1, CACNA1G, CACNG8, CAD, CAMK1G, CAMSAP2, CAMTA2, CASKIN1, CASKIN2, CASZ1, CBX6, CC2D1B, CCDC110, CCDC142, CCDC8, CCNB1, CCNB1IP1, CD14, CD5, CDC20, CDC42EP1, CDH1, CDH10, CDH11, CDH12, CDH2, CDH22, CDH3, CDH4, CDH6, CDH8, CDH9, CDHR2, CDIP1, CDK12, CDK19, CEACAM5, CEACAM6, CELSR2, CENPF, CHAF1A, CHD6, CHODL, CIC, CIMAP1B, CLASP1, CLIP3, CLMN, CLSPN, CNOT12, CNOT4, CNTFR, COL27A1, COL3A1, CORO7, CR2, CRX, CSF2RA, CSPG5, CUX2, CYP2B6, CYSTM1, DACT3, DAPP1, DBR1, DBX2, DCAF1, DCAF5, DCC, DCDC2C, DENND1A, DHX16, DKK3, DLAT, DOCK11, DRAP1, DROSHA, DSCAML1, DYNC1H1, E2F1, E2F3, EDAR, EDC4, EFCC1, EGLN2, EIF4B, EIF4EBP3, EP300, EP400, EPB42, EPHA1, EPHA10, EPHA2, EPHA4, EPHA5, EPHA6, EPHA7, EPHA8, EPHB2, EPHB4, EPHB6, EPM2A, ERCC6L2, ERN2, ESPL1, ESPN, ESR2, ESRRG, ESYT1, ETNK2, ETV3, EVX2, EWSR1, FAIM2, FAM110A, FAM117B, FAM135A, FAM181B, FAM186A, FAM217B, FAM53B, FAM8A1, FAM90A8, FAT4, FBXO42, FCER2, FCHO2, FCRL6, FEZF1, FGF4, FHIP1B, FHIP2B, FIGNL2, FILIP1L, FKBP8, FLNC, FLT3LG, FMNL1, FMNL2, FNDC1, FNDC3B, FNDC5, FOXB2, FOXC1, FOXF2, FOXI2, FOXN1, FOXO6, FOXP1, FOXP2, FOXP3, FOXQ1, FRMPD3, FRRS1L, FSD1, FSD2, FZD5, FZD7, GABRA4, GAL3ST4, GARIN5B, GARRE1, GATA6, GDF6, GFY, GGA3, GGN, GGT1, GJA1, GJA9, GJC1, GLI2, GLIS3, GNAS, GNL3L, GPR176, GPR179, GPR78, GPRC5B, GRAMD4, GREB1, GRIN3B, GTF3C2, HABP4, HCCS, HCN4, HECW2, HELT, HERC2, HES2, HEY1, HGS, HHLA2, HIVEP3, HJV, HNRNPDL, HOXC11, HOXD13, HPS1, HPS4, HS3ST2, HSPG2, HTR3C, HTR3D, HTR3E, HTR6, HUWE1, HYAL2, ICE2, IER2, IGDCC4, IGFN1, IGSF11, IL16, IL27RA, INAFM1, INF2, INPPL1, IPMK, IQCC, IRF2BPL, IRGQ, ITGB4, ITIH6, ITPRID2, ITPRIPL2, JSRP1, KAT2A, KAT5, KATNB1, KATNIP, KCNH3, KCNRG, KDM5C, KDM6B, KHDRBS2, KIAA0408, KIAA1549, KIAA1549L, KIAA1614, KIAA1671, KIF12, KIF13B, KIFC2, KLF14, KLF4, KLK14, KLRC1, KMT2A, KMT2B, KMT2D, LAMA3, LAMA5, LAT, LAYN, LBP, LBX2, LEMD2, LENG8, LIPE, LITAF, LMTK1, LONRF2, LRFN2, LRIG1, LRP3, LRRC3, LRRC41, LRSAM1, LRTM3, LSM14A, LY75, LYPLAL1, LYSMD2, LYST, MAGEE1, MAGEL2, MAML1, MAP1A, MAP1S, MAP3K10, MAP3K21, MAP3K3, MAP6, MAPK1IP1L, MAPK7, MAPK8IP2, MARCHF10, MAST2, MBD6, MBNL1, MDC1, ME3, MECOM, MED12, MED14, MEGF8, MEPCE, MESD, METTL3, MEX3A, MEX3D, MFN1, MFSD2B, MFSD6, MGRN1, MICALL2, MLLT6, MLXIP, MMP15, MMP21, MMP9, MNT, MOCOS, MRTFB, MSH4, MSI1, MTF1, MTPAP, MUC16, MUC2, MUC5AC, MUC5B, MUC6, MYBPH, MYLK, MYO18A, MYOF, MYOM1, MYOM2, MYOM3, NACAD, NAGS, NALCN, NALF2, NAV2, NBDY, NBN, NCAM1, NCAN, NCKAP5, NCMAP, NCOA5, NCOR2, NDST2, NEDD4L, NELFA, NEO1, NFASC, NFE2L3, NFKB2, NFKBIZ, NHLRC1, NHSL3, NKAP, NKX2-1, NLRP12, NOLC1, NPAS4, NPIPA1, NPIPA2, NPIPA3, NPIPA5, NPIPA7, NPIPA8, NPIPB11, NPIPB13, NPIPB2, NPIPB3, NPIPB4, NPIPB5, NPR2, NR4A3, NRCAM, NRK, NRXN2, NUMBL, NUP153, NUP214, NUP62, OBSCN, OPN4, OR6B2, OR6B3, ORAI2, OSBPL7, OSCAR, OTOG, PABPC1, PALD1, PALM3, PAMR1, PAN3, PANO1, PARD3, PARM1, PAX8, PCBP4, PCDHGC4, PCOLCE, PDCD6IP, PDE4DIP, PDGFRB, PDHX, PDLIM4, PDLIM7, PELP1, PERM1, PEX11G, PEX14, PGM5, PHACTR2, PHETA1, PHKB, PIANP, PIEZO1, PIGQ, PIK3C2G, PIP4P1, PIP4P2, PKNOX2, PLCB2, PLCH1, PLEKHA7, PLEKHG5, PLG, PLIN5, PLSCR4, PLXNB1, PNMA8B, PNPLA6, PNPLA7, POC5, POLD2, POLE, POU2AF1, POU3F1, PPARGC1B, PPFIA1, PPFIA2, PPFIA3, PPFIA4, PPP1R13B, PPP1R18, PPP2R3B, PPP6R1, PPP6R2, PPP6R3, PPRC1, PRDM16, PRG4, PRICKLE3, PRKCSH, PRKD2, PROB1, PROSER1, PRR14, PRR16, PRR22, PRR36, PRR7, PRRC1, PRRT4, PRSS1, PRSS2, PRTG, PTCH2, PTGIR, PTPN23, PTPRD, PTPRF, PTPRJ, PTPRS, PYM1, RAB11FIP3, RAB14, RABL6, RARRES1, RASGRP2, RBM33, RC3H1, RCOR2, RCOR3, RDH16, RELB, REM2, RERE, RGMA, RHBDF1, RHOT2, RIMS1, RIN3, RNF38, RNF44, ROBO1, ROBO2, ROBO3, ROBO4, ROS1, RPL13, RRAS, RTN3, RTN4, SACK1G, SALL3, SBF1, SBK3, SCAMP3, SCML4, SCNN1D, SDK1, SDK2, SEC14L1, SEC16A, SEC31A, SELENOO, SELP, SEMA3F, SEMA4A, SEMA7A, SEPTIN9, SERPINF2, SERTAD2, SETD1A, SETD1B, SETD5, SETDB1, SEZ6L2, SF3A1, SF3A2, SF3B4, SH3BP2, SH3D19, SH3KBP1, SHANK1, SHC1, SHC3, SHKBP1, SHPK, SIGIRR, SIRPA, SIRPB1, SIRPG, SKOR1, SLAIN2, SLC12A2, SLC16A7, SLC2A10, SLC30A10, SLC34A2, SLC35G3, SLC35G5, SLC35G6, SLC44A4, SLC6A13, SLCO4C1, SLCO5A1, SLITRK4, SMAP1, SMARCAL1, SMARCC2, SMARCD3, SMG1, SMG9, SMO, SNAP91, SNCG, SNX27, SP8, SPAG5, SPDYE2, SPDYE2B, SPDYE3, SPDYE4, SPDYE5, SPDYE6, SPEG, SPINT2, SRCAP, SRCIN1, SRRM2, SSC5D, STAP2, STARD9, STC2, STIM1, STK11IP, STK36, STRAP, STRN3, STT3B, SUFU, SUGP1, SVEP1, SYT13, SYT8, TACC2, TAF1C, TAF6L, TAX1BP1, TBC1D24, TBC1D30, TBX21, TBX6, TCERG1L, TCF19, TCTN3, TDRD3, TDRKH, TEAD4, TECPR1, TENT4A, TESK1, TET1, TET3, TEX2, TEX264, TFG, THAP4, THEMIS2, THPO, THSD1, TIGIT, TM2D1, TMBIM1, TMEM121B, TMEM132E, TMEM179B, TMEM238, TMEM79, TMEM82, TNFAIP3, TNIP1, TNRC6A, TNRC6B, TOGARAM1, TOM1L1, TPGS1, TRABD2B, TRAF6, TRAPPC10, TRIB3, TRIM4, TRIM47, TRIO, TRPM3, TRRAP, TSC22D1, TSG101, TTN, TUB, TUBGCP6, TXNDC5, UBN1, UBR5, ULBP3, UNC5B, UNC5D, URI1, USH2A, USP39, UTRN, VASP, VAV2, VEGFD, VIRMA, VPS13D, VPS37B, VPS51, VSIG10, VWCE, WASHC1, WDR17, WDR26, WDR27, WDR7, WDR88, WIPF3, WNT1, XKR4, XRRA1, YBX2, YJU2B, YLPM1, ZBTB17, ZBTB45, ZCCHC14, ZDHHC5, ZFHX2, ZFHX4, ZFYVE26, ZGLP1, ZIC5, ZKSCAN8, ZMYM3, ZMYND15, ZNF280C, ZNF318, ZNF469, ZNF503, ZNF575, ZNF628, ZNF687, ZNF689, ZSWIM8
